Source: Rummagene, which extracts columns of genes from supplementary tables. Genes are given as human symbols even where the study used another organism, and not in the table's order.

Genes (54): ABCC4, AGTR1, AIFM3, AKR1C3, AKT1, ALDH1A1, ALDOA, ALK, ANPEP, ANXA1, APAF1, APBB1, APEX1, API5, APPL1, APTX, AR, ARHGDIB, ARRB1, ASPM, ASS1, ATF1, ATF2, ATG12, ATM, ATR, AURKA, AURKB, AXIN1, B2M, BANP, BCCIP, BCL2, BCL2L1, BCL2L2, BECN1, BIRC5, BIRC7, BORA, BRAF, BRCA1, BRCA2, BRCC3, BSG, BTG1, BTG2, BUB1, BUB1B, C2CD5, CA9, CARM1, CASP2, CCDC88A, CCL22
Column: mmc1.docx-0-ABCB1

Genes (54): CCND1, CD274, CD40, CD44, CD82, CDC25C, CDC27, CDH1, CDK1, CDK2, CDK4, CDK9, CDKN1A, CDKN2A, CDKN3, CEP164, CFL1, CHEK1, CHEK2, CKS1B, COL1A1, COPS5, CREB1, CREB5, CSNK2A1, CTC1, CTNNB1, CTSL, CXCL8, CXCR4, DAB2IP, DDB2, DIABLO, DLX2, DNMT1, DNMT3B, DRAM1, DUSP1, DUSP2, DUSP3, E2F1, EDA, EEF2K, EGF, EGFR, EGR1, EIF2AK2, EIF2AK3, EIF4E, EIF4EBP1, ELAVL1, ELAVL4, EMP2, ENPP1
Column: mmc1.docx-0-CCNB1

Genes (54): EPCAM, EPHA2, EPHB1, EPHB2, ERAP1, ERBB2, ERBB3, ERCC1, ERN1, ERP29, ESR1, ETV4, EZH2, FAM168A, FANCD2, FAS, FGF2, FGFR2, FGFR3, FHIT, FLCN, FOXO3, FXYD3, GADD45A, GDF15, GLS, GLS2, GPLD1, GSK3B, GSTP1, HAP1, HAS2, HBP1, HDAC1, HDAC2, HDAC9, HIF1A, HK2, HLTF, HMBOX1, HMGB1, HMGB2, HMMR, HMOX1, HOXD10, HPSE, HSP90AA1, HSP90B1, HSPB1, IAPP, ID1, IDH2, IER5, IFI30
Column: mmc1.docx-0-ENPP2

Genes (54): IGF1, IGF1R, IGF2BP3, IGFBP3, IGFBP7, IL24, IL6, ING4, ITGA6, ITGB1, JAK2, JUN, KDM5B, KDR, KEAP1, KLF10, KLHL34, LATS1, LCN2, LDHA, LHX3, LIF, LIG1, LIG4, LIMS1, LRIG1, MAD2L1, MAGED1, MAP1LC3A, MAP2K1, MAP2K2, MAP2K7, MAPK1, MAPK14, MAPK8, MAPK9, MARCKS, MCAM, MDC1, MDM2, MEF2D, MET, MGAT5, MGMT, MKI67, MLH1, MMP9, MRE11, MSH2, MT-CO2, MTDH, MTOR, MYC, NBN
Column: mmc1.docx-0-IFRD1

Genes (54): NCOA3, NEIL2, NFE2L2, NFKBIA, NOB1, NOX4, NPM1, NR2C2, NRP1, NTRK1, NUMB, P2RX7, PAG1, PAK1, PARG, PARP1, PAX9, PBK, PCSK9, PDCD4, PDGFRB, PDK1, PDLIM7, PDRG1, PEBP1, PEBP4, PFN1, PGK1, PHF13, PI4KA, PIK3CA, PIK3CB, PIM1, PIM3, PINX1, PKM, PLAUR, PLK1, POLB, POU5F1, PPA1, PPARA, PPARG, PPIA, PRDX1, PRDX2, PRKDC, PRMT5, PROM1, PRP4K, PRRX1, PSMB8, PSMD9, PTCH1
Column: mmc1.docx-0-NCL

Genes (54): PTK2, PTPN6, PTTG1, RAB14, RAC1, RAD50, RAD51, RAD51C, RAD51D, RASSF1, RB1, RBBP4, RBMS1, RBP1, REG1A, REG4, RELA, RELB, RHEB, RHOA, RICTOR, RNF2, RNF8, ROCK1, ROGDI, RPA1, RPA3, RPS6KB1, RRM2B, RSPO1, S100A4, S100A9, SENP1, SERPINE1, SIAH1, SIRT1, SIRT7, SIX1, SLC16A1, SLC22A3, SLC2A1, SLC67A1, SLPI, SMARCA4, SNAI2, SOCS3, SOD1, SOD2, SOX2, SP1, SPARC, SPHK1, SPP1, SRC
Column: mmc1.docx-0-PTEN

Genes (54): SSBP1, STAT1, STAT3, STK11, STMN1, TCIM, TERF2, TERT, TGFB1, THY1, TIMP2, TLR1, TLR4, TLR9, TNF, TNFAIP3, TNFRSF10B, TNFRSF6B, TNFSF10, TOB1, TP53, TP53BP1, TP53INP1, TP53RK, TPD52, TPM1, TPP1, TPX2, TTK, TUSC3, TWIST1, TXNRD1, UBE2C, UBE2D3, UBE2N, UHRF1, UNC5D, USP1, USP9X, VEGFA, WEE1, WNT2B, WRAP53, WWOX, XIAP, XPO1, XRCC1, XRCC2, XRCC4, XRCC5, XRCC6, YAP1, YWHAQ, ZEB1
Column: mmc1.docx-0-SRP72

Genes (9): CMTR1, CMTR2, CYFIP1, CYFIP2, DCP2, DCPS, EIF3D, EIF4A1, EIF4E
Column: mmc1.docx-1-AGO2

Genes (9): EIF4E2, EIF4E3, EIF4G3, GEMIN5, IFIT5, LARP1, LSM1, METTL1, NCBP1
Column: mmc1.docx-1-EIF4E1B

Genes (9): NCBP2L, NCBP3, NSUN2, NUDT1, NUDT10, NUDT11, NUDT16, NUDT16L1, NUDT3
Column: mmc1.docx-1-NCBP2

Genes (9): NUDT4B, NUDT5, NUDT7, RAMAC, RNGTT, RNMT, SNUPN, TGS1, WDR4
Column: mmc1.docx-1-NUDT4

Genes (17): AGO2, CMTR2, DCP2, EIF3D, EIF4E, EIF4E2, EIF4G3, GEMIN5, LARP1, METTL1, NCBP1, NCBP2, NSUN2, RNGTT, RNMT, TGS1, WDR4
Column: mmc1.docx-2-id

Paper: PMC11068534
